Paper: PMC10950716
Gene lists read by software from the paper's tables and supplementary files (Rummagene). Names were converted to human gene symbols, whatever the organism studied; row order is not kept.

Column: mmc3.docx-2-Gene_symbol
Genes (42): SIT1, MLLT3, AP3B2, APBB1, GPRASP1, CDR2, FBLN5, LDHB, APBA2, BAG3, CD6, TCF7, CD3E, TBC1D4, MYC, PASK, TMEM204, GAL3ST4, ABLIM1, RCAN3, TSPAN18, DPP4, PRKAR1B, AK5, TC2N, TRABD2A, PKIA, PIK3IP1, LDLRAP1, VWF, EEIG1, ITK, CCR7, TNFRSF25, LCK, TESPA1, MAN1C1, IL7R, PLCG1, ITM2A, EPPK1, GPR171

Column: mmc3.docx-3-Gene_symbol
Genes (43): TCN2, OAS2, IFIT1, NEBL, SEPTIN4, MT2A, IFI44L, ISG15, DHX58, MDK, ZNF684, CMPK2, DSP, OTOF, CD274, IDO1, HERC5, ATF3, USP18, IFI44, RTP4, CD69, MX1, SPATS2L, IFIT2, SIGLEC1, IFIT3, FRMD3, RIN2, PDCD1LG2, PRR5, SOCS1, RSAD2, TFEC, ITGA9, EXOC3L1, GALM, OLFM4, LAMP3, CD163, KIAA1958, CLEC4F, NCOA7

Column: mmc3.docx-4-Gene_symbol
Genes (40): SH2D4A, HERC5, SIGLEC1, DDX60, JMJD7-PLA2G4B, PARP9, IFI6, OAS3, RSAD2, OTOF, APOBEC3A, CMPK2, CXCL10, EXOC3L1, EIF2AK2, ISG15, LY6E, IFI44L, IFIT3, COL1A2, DHX58, OAS1, CCDC17, IFI27, XAF1, MYBPH, OAS2, SEC31B, LIME1, ZNF711, IFIT2, IFIT1, RAB24, IFI44, CD274, IFIT5, ETV7, USP18, MX1, HERC6
